Paper: PMC10704032
Source: Rummagene, which extracts columns of genes from supplementary tables. Genes are given as human symbols even where the study used another organism, and not in the table's order.

Column: fmed-10-1271632.nxml--Unnamed_0
Caption: QFT-Plus. The results obtained in response to TB1 and TB2 stimulation were strongly correlated (**Table 5**)  Correlation of the TB1 with the TB2 results obtained by Luminex in all subjects analyzedIL-1βIL-1rαIL-2IL-4IL-5IL-6IL-7IL-8IL-9IL-10IL-12IL-13IL-15IL-17AEotaxinFGF-basicG-CSFGM-CSFIFN-γIP-10MCP-1MIP-1αPDGFMIP-1βRANTESTNF-αVEGF
Genes (14): CCL2, CCL5, CXCL10, IL10, IL13, IL15, IL17A, IL2, IL4, IL5, IL6, IL7, IL9, VEGFA
